Paper: PMC4647590
Gene lists read by software from the paper's tables and supplementary files (Rummagene). Names were converted to human gene symbols, whatever the organism studied; row order is not kept.

Column: 12864_2015_2159_MOESM10_ESM.xlsx-Blad1-Gene_expression_and_Functional_Annotation_of_Human_Choroid_Plexus_Failure_in_Alzehimer_s_disease
Genes (23): ABCA7, APOE, APP, AQP1, BIN1, CD2AP, CD33, CLU, COL4A1, COL4A2, COL4A3, COL4A4, COL4A5, COL4A6, CR1, EPHA1, LRP1, MS4A1, PICALM, PSEN1, PSEN2, TREM2, TTR

Column: 12864_2015_2159_MOESM8_ESM.xlsx-Sheet0-Gene_Expression_and_Functional_Annotation_of_Human_Choroid_Plexus_Epithelium_Failure_in_Alzheimer_s_disease
Genes (326): ABCC5, ABHD11, ABRAXAS1, ACADSB, ACCS, ACTG1, AHCYL2, ALDH4A1, ALDH7A1, ALS2, AMDHD2, ANGEL2, ANKAR, ANKRD7, ANXA4, AQP6, ARMC8, ARSG, AS3MT, ASL, ATF7, ATP9B, B9D1, BANF2, BBS4, BBS5, BCKDHB, BEX3, BORCS8, BRCA2, BRWD1, BTC, BTG4, C16orf89, C1orf53, C22orf23, C2orf68, C2orf80, C6orf58, CABCOCO1, CAMK2B, CARD8, CARF, CBR3, CBX5, CCDC170, CCDC191, CCDC24, CCDC57, CCDC60, CCDC81, CCT6B, CD2BP2, CDC23, CDH3, CDHR3, CDNF, CDT1, CEP290, CEP57, CES2, CFAP141, CFAP184, CFAP47, CFAP68, CFAP70, CFAP91, CHAF1B, CIMAP1C, CIRBP, CLBA1, CLDN5, CLDND2, CLEC4G, COG8, COL9A1, COMMD4, COQ4, CPA1, CPEB3, CPS1, CPT2, CPZ, CRISPLD1, CUX2, CXorf38, DCAF8, DDX28, DHODH, DHX58, DIDO1, DMAC1, DMAC2L, DNALI1, DOP1A, DPH6, DRC3, DRC4, DTD1, DUS4L, DYDC1, DZIP3, ECM2, ECT2L, EEF1AKMT2, EID1, ELN, EML2, EPHX2, ERICH5, ESPNL, EXOC7, FAAP20, FABP4, FAM227B, FAM241B, FANK1, FBXO15, FBXO36, FGFBP3, FREM1, FRK, FTCDNL1, FUOM, FUS, FYB2, GADD45A, GCA, GCC2, GCFC2, GGACT, GLB1L, GON4L, GPATCH2, GPR27, GSTA4, GSTM3, GSTO2, GSTZ1, GTF2H5, H4C13, H4C2, H4C4, HACL1, HEMK1, HERC6, HESX1, HFE, HGSNAT, HMGN2, HNRNPA1L2, HNRNPD, HSD17B14, HSD17B8, HSPB7, HYKK, IDNK, IFT38, IFT52, IFT88, IGF1, IGF2BP3, IL2RA, INPP5K, IQCH, ITPKB, IVD, JMJD4, JMJD7, KCNJ13, KDM4D, KIAA0408, KIF6, KLHL7, KMT5B, KRABD1, LCA5L, LCN12, LDLRAD1, LGALS2, LINGO2, LRRC23, LRRC74B, LRTOMT, LURAP1, LYPLAL1, LYRM9, MAPDA, MATR3, MDH1B, MDP1, MED23, MEST, MINDY4, MROH7, MYCBP, MYCBPAP, MYO5C, NAP1L3, NCS1, NDUFA10, NHLRC3, NIPSNAP1, NIPSNAP3B, NME9, NPM2, NSFL1C, NT5DC1, NUDT7, ORAI3, PABIR3, PATZ1, PBLD, PCBD2, PDE6B, PEX7, PFDN1, PLAA, PLEKHG5, POPDC2, POU5F1B, PPA2, PPHLN1, PPP1R1C, PPP4R3B, PRDM16, PRND, PRRT3, PSIP1, RAB4B, RABL2A, RAD54B, RBKS, RBM3, RBM43, RDM1, RECK, RGS22, RIMKLB, RIPPLY1, RMDN1, ROBO2, RPAIN, RPS4Y1, RPS4Y2, RSAD2, RWDD2B, S100B, SAPCD1, SCGB3A1, SDCCAG8, SDHAF4, SEC14L2, SERINC4, SFTPD, SFXN2, SH3D19, SHISA3, SIGLEC1, SLC22A8, SLC23A2, SLC30A1, SLC34A2, SLC35F5, SLC60A1, SLC6A16, SLC9B1, SLCO1A2, SMIM1, SNED1, SPAG16, SRI, SSPN, ST6GALNAC2, STING1, STRIP2, SULT1C4, SUSD5, SVOPL, SYNCRIP, TADA2B, TAF15, TAF9B, TAFA2, TBC1D22A, TCEA2, TENM2, THEM4, TIMM23B, TM7SF2, TMEM128, TMEM17, TMEM177, TMEM88, TMSB4Y, TNFSF13, TNNC1, TRAM1L1, TRAP1, TRIM45, TSC22D1, TTC12, TTC16, TTC19, TTC23L, TTC39C, TTLL7, TUBGCP5, UBD, UCP2, USP40, USP9Y, VWA3B, WDFY3, WDHD1, WDR93, ZBTB3, ZDHHC24, ZMYM5, ZMYM6, ZNF136, ZNF226, ZNF326, ZNF552, ZNF664, ZNF789

Column: 12864_2015_2159_MOESM3_ESM.xls-AAB1-Literature_List_Alzheimer_s_Disease
Genes (519): A2M, ABAT, ABCA1, ABCA2, ABCG2, ACE, ACHE, ACLY, ACTA2, ACTB, ADAM10, ADAM12, ADGRL1, ADGRL2, ADRA1A, ADRA1B, ADRA1D, ADRA2A, ADRA2B, ADRA2C, ADRB1, ADRB2, ADRB3, AFM, AGER, AGRN, AGT, AIFM1, AKAP5, ALB, ALDH2, ALDH5A1, ALOX15, ANP32A, APBB1, APBB2, APBB3, APLP2, APOA1, APOA2, APOA4, APOBEC1, APOC1, APOC2, APOC3, APOC4, APOD, APOE, APOL2, APP, AQP1, AR, ARC, ARG1, ARMC2, ARNT, ARNT2, ATAD2, ATP5F1A, ATP6V1G2, BACE1, BAX, BCHE, BCL2, BCL2L11, BDNF, BECN1, BGN, BIN1, BLMH, BMP6, BRCA1, C1R, C7, CADPS2, CALB1, CALHM1, CAMK2A, CAMK2B, CANX, CAPN1, CASP1, CASP2, CASP3, CASP4, CASP5, CASP6, CASP7, CASP8, CASP9, CAV1, CBS, CCL2, CCL27, CCN2, CCNB1, CD14, CD2AP, CD33, CD36, CD68, CD74, CDK1, CDK2, CDK4, CDK5, CDK5R1, CDKN2A, CEMIP2, CETP, CFAP45, CFB, CFD, CH25H, CHAT, CHI3L1, CHI3L2, CHL1, CHRM1, CHRM2, CHRM3, CHRM4, CHRM5, CHRNA4, CLU, CNKSR1, CNKSR2, CNKSR3, CNN1, CNP, CNR1, CNR2, CR1, CRP, CST3, CTNNA3, CTSB, CTSD, CTSS, CXCL10, CXCL12, CXCL16, CXCL8, CXCR2, CXCR4, CYP11A1, CYP39A1, CYP3A4, CYP46A1, CYP7B1, DCD, DCN, DCX, DDC, DDIT3, DHCR24, DHCR7, DHX9, DICER1, DLGAP2, DLL1, DNAAF8, DNM1L, DOK5, DPYSL2, DRD1, DRD2, DRD3, DRD4, DRD5, DYRK1A, DYSF, EBP, ECE2, EEF1G, EEF2, EEF2K, EIF2A, EIF2AK2, EIF2AK3, EIF2S1, EIF4EBP1, EPHA1, EPHA4, EPRS1, ESR1, ESR2, ETS2, F3, FAAH, FAM3C, FDFT1, FDPS, FEM1A, FGF2, FIS1, FOLH1, GAB2, GABBR2, GABRA1, GABRA2, GABRA3, GABRA4, GABRA5, GABRA6, GABRB1, GABRB2, GABRB3, GABRD, GABRE, GABRG1, GABRG2, GABRG3, GABRP, GAD2, GAP43, GBA1, GC, GCNT2, GFAP, GGA1, GGA3, GGPS1, GLRX, GM2A, GNRHR, GRIA2, GRIA3, GRIN1, GRIN2A, GRIN2B, GRIN2C, GRIN2D, GRIN3A, GRIN3B, GRM1, GRM2, GRM3, GRM4, GRM5, GRM6, GRM7, GRM8, GSK3B, GSTO1, HBG2, HFE, HIF1A, HMGA1, HMGCL, HMGCR, HMOX1, HNRNPDL, HNRNPU, HP, HPX, HRG, HRH1, HSD11B1, HSPA5, HSPA6, HSPD1, HSPG2, HTR1A, HTR2A, HTR2B, HTR2C, HTR3A, HTR6, HTRA1, HTT, ICAM1, IDE, IFNL2, IGF1, IGF2, IGFBP2, IGFBP3, IGFBP6, IGL, IGSF8, IL1A, IL1B, IL6, IL6R, ILKAP, INS, IREB2, JUN, LARP4, LCN2, LDLR, LDLRAP1, LGALS1, LIPA, LPA, LPL, LRAT, LRP1, LRP10, LRP3, LRP4, LRP6, LRP8, LRPAP1, LSS, LY75, MACROD1, MAOA, MAOB, MAPK10, MAPK8, MAPK8IP1, MAPK9, MAPT, MEGF10, MEOX2, MFGE8, MFN1, MFN2, MME, MMP1, MRC1, MS4A4A, MT-CO2, MT-CO3, MT3, MTHFR, MTOR, MTR, MTRR, MYH11, MYOCD, NAE1, NAIP, NAT8, NAV3, NCSTN, NDUFB8, NEDD4, NEFH, NEFL, NFATC2, NFATC4, NFE2L2, NGF, NGFR, NOS1, NOS2, NOS3, NOTCH1, NOTCH4, NPDC1, NPTX1, NQO1, NR1H2, NR3C1, NRGN, NRXN1, NTF4, NTRK1, NTRK2, NTRK3, OGG1, OGN, OLR1, OOEP, OPA1, OSBPL10, PAK1, PAK3, PARP15, PAWR, PAXIP1, PCNA, PDE3A, PDE3B, PENK, PGR, PHF1, PHLPP2, PICALM, PIK3IP1, PIK3R1, PITPNC1, PLAT, PLAU, PLG, PLPPR4, PLTP, POLB, PON1, PON2, PPARA, PPARG, PRDX1, PRKACA, PRKACB, PRKAR2A, PRKAR2B, PRKCA, PRKCB, PRKCD, PRKCE, PRKCZ, PRKDC, PRKN, PRNP, PROS1, PSAP, PSEN1, PSEN2, PTEN, PTGDS, PTGS1, PTGS2, PUM1, QPCT, RAB14, RAB6A, RACK1, RANBP9, RCC1, REG1A, RELA, RELN, RNASET2, RPS3A, RPS6KB1, RTN3, RTN4R, RXRB, SC5D, SCARB1, SCD, SCG5, SCN1B, SCP2, SDC1, SELENBP1, SELENOP, SELP, SENP3, SERPINA1, SERPINA3, SERPINC1, SERPINE2, SET, SH3GL2, SLC1A2, SLC1A3, SLC2A1, SLC2A2, SLC2A3, SLC30A3, SLC5A7, SLC6A2, SLC6A3, SLC6A4, SLC6A6, SLC7A2, SLCO2A1, SMPD1, SNCA, SNCB, SOAT1, SOD1, SOD2, SOX2, SPARC, SPON1, SPTLC1, SPTLC2, SREBF1, SREBF2, SRF, STAR, STAT3, STUB1, STX2, SV2A, SYP, SYVN1, TAGLN, TF, TFCP2, TGFB1, TGFBR2, TGFBR3, TGM1, TGM2, THY1, TIMP1, TIMP3, TLR4, TNF, TP53, TP73, TPH1, TSHZ1, TSHZ2, TSHZ3, TSPO, TTR, TUBA8, TUBB, TXN, UBB, UBQLN1, UBXN4, UCHL1, UNG, VDR, VIM, VLDLR, VPS13B, WASF1, XIAP, YWHAZ

Column: 12864_2015_2159_MOESM3_ESM.xls-AAB2-Literature_list_psychiatric_diseases_and_Parkinson
Genes (254): ABCB1, ACHE, ADAMTSL1, ADH1C, ADORA1, ADORA2A, ADORA2B, ADORA3, ADRA1A, ADRA1B, ADRA1D, ADRA2A, ADRA2B, ADRA2C, ADRB1, ADRB2, ADRB3, AIFM1, ANXA2, AP1S2, APOD, APOE, APP, AQP4, ARHGDIB, ARL6IP5, ATF4, ATP13A2, ATP6V1E1, ATXN2, ATXN3, AVPR2, BAX, BBOX1, BCAS1, BCHE, BCL2, BCR, BDNF, CACNA1B, CAPN3, CAPZB, CD74, CDCP2, CHAT, CHGA, CHRM1, CHRM2, CHRM3, CHRM4, CHRM5, CHRNA2, CHRNA4, CNP, CNR1, COLGALT2, COMT, COPE, CRYAB, CSE1L, CTIF, CTNNA3, DBNL, DCTN1, DDC, DLG2, DNAJB6, DNAJC1, DNAJC13, DRD1, DRD2, DRD3, DRD4, DRD5, E2F1, EEF1A1, EGLN1, EIF4A2, EIF4G1, ELOVL1, ENO2, FARSB, FBXO7, FLOT1, FTH1, FTL, GABRA1, GABRA2, GABRA3, GABRA4, GABRA5, GABRA6, GABRB1, GABRB2, GABRB3, GABRD, GABRE, GABRG1, GABRG2, GABRG3, GABRP, GALNT3, GAP43, GBA1, GCH1, GFAP, GIGYF2, GLUD2, GNAS, GPS2, GRIA1, GRIN1, GRIN2A, GRIN2B, GRIN2C, GRIN2D, GRIN3A, GRIN3B, GSK3B, GSTP1, HIGD1A, HLA-B, HLA-DRB3, HMOX2, HNRNPDL, HRH1, HSPB1, HTR1A, HTR2A, HTR2B, HTR2C, HTR3A, HTRA2, IFNG, IGF1, IGSF5, IL10, IL1B, IL2, IL4, IL6, ITLN1, KIF1B, LAMP1, LDHA, LDHB, LRRK2, LTF, MAOB, MAP1B, MAPT, MBP, MC1R, MDH1, MEF2D, MOG, MT-ND5, MT-ND6, NDRG2, NQO2, NR4A2, NRG1, NRTN, NSG2, NUP62, PAK1, PAQR6, PARK7, PARL, PASD1, PCNA, PDE4A, PDE4B, PDE4C, PDE4D, PEBP1, PFDN1, PGK1, PINK1, PIP4P2, PLA2G6, PRDM2, PRDX2, PRKN, PSMC1, PTGES3, PTGS2, RAN, RELA, RGS2, RNF10, RNF114, RNF5, RPL13, RPL13A, RPL15, RPL17, RPL3, RPL31, RPS3A, RPS4X, RREB1, RTN1, RTN4, SELENOF, SEMA5A, SERPINA3, SGK1, SH3GL2, SLC18A2, SLC25A6, SLC30A10, SLC6A2, SLC6A3, SLC6A4, SNAP25, SNCA, SNCB, SNCG, SOD1, SPARCL1, SPP1, ST8SIA4, STAP1, STMN1, STUB1, SUMO3, SV2A, SYN1, SYN2, TAC1, TBP, TGM2, TH, THY1, TLR4, TMED10, TNF, TOR1A, TP53, TPT1, TRPM7, TSPO, TUBA1A, TUBA1B, TUBA1C, TUBB2B, TYW1, UBB, UCHL1, ULK2, UNC13C, USP36, USP37

Column: 12864_2015_2159_MOESM3_ESM.xls-AAB3-Literature_List_genes_involved_in_MS
Genes (177): ACHE, ADAM10, ADAM17, ADORA2B, ADRA1A, ADRA1B, ADRA1D, ADRA2A, ADRA2B, ADRA2C, AGT, AK5, ALCAM, ANXA1, APP, ARRB1, AXL, BAG6, BCHE, BCL2, BRD2, BRINP1, BTNL2, C6orf15, CACNA1B, CASP1, CCL2, CD47, CD52, CDSN, CHRM1, CHRM2, CHRM3, CHRM4, CHRM5, CHRNA4, CNR1, CNR2, CNTF, CREB3L1, CRYAB, CSN3, CST3, CTNNA3, CXCL1, CYP27B1, DCK, DDIT3, DHODH, DHX16, DNAJB11, EGR1, EHMT2, EIF2AK3, EPSTI1, ERVW-1, F2RL1, FAS, FDFT1, FDPS, FHIT, FURIN, GABBR1, GABBR2, GGPS1, GRIN1, GRIN2A, GRIN2B, GRIN2C, GRIN2D, GRIN3A, GRIN3B, HAVCR1, HAVCR2, HLA-DMA, HLA-DMB, HLA-DQA1, HLA-DQA2, HLA-DQB1, HLA-DQB2, HLA-DRA, HLA-DRB1, HLA-F, HLA-G, HMGCR, HSPA5, HTR3A, IDO1, IFIT1, IFNAR1, IFNAR2, IFNB1, IFNG, IL10, IL17A, IL18, IL2RA, IL4, IL7R, IMPDH1, IMPDH2, IRF7, IRGM, ISG15, ITGA4, KCNA1, KCNA4, KCND2, KCND3, KCNMA1, KIF1B, LY6E, M6PR, MAPT, MBP, MC2R, MCAM, MCCD1, MERTK, MIF, MMUT, MOG, MS4A1, MTR, MX1, MXD3, NELFE, NGFR, NOS2, NOTCH4, NR3C1, NTRK2, OAS1, OAS3, OCLN, P2RX7, PDIA3, POLA1, POLE, POLE2, POLE3, POLE4, POU2F3, POU5F1, PRRC2A, PSORS1C1, PTGS1, PTGS2, PTPRC, RPL5, RRM1, RRM2, RRM2B, RSAD2, S1PR1, S1PR3, S1PR4, S1PR5, SERPING1, SLC1A4, SLC24A3, SLC6A2, SLC6A3, SLC6A4, SNAP25, STMN1, SV2A, TAP2, TCF19, TLR2, TNF, TNFRSF1A, TNXB, TOP2A, TOP2B, TRIM31, TSBP1

Column: 12864_2015_2159_MOESM3_ESM.xls-AAB4-Literature_list_CSF_producing_entries
Genes (156): AQP1, AQP10, AQP11, AQP2, AQP3, AQP4, AQP5, AQP6, AQP7, AQP8, AQP9, ATP1A1, ATP1A2, ATP1A3, ATP1A4, ATP1B1, ATP1B2, ATP1B3, CLCN1, CLCN2, CLCN3, CLCN4, CLCN5, CLCN6, CLCN7, CLCNKA, CLCNKB, KCNA1, KCNA10, KCNA2, KCNA3, KCNA4, KCNA5, KCNA6, KCNA7, KCNAB1, KCNAB2, KCNAB3, KCNB1, KCNB2, KCNC1, KCNC2, KCNC3, KCNC4, KCND1, KCND2, KCND3, KCNE1, KCNE2, KCNE3, KCNE4, KCNF1, KCNG1, KCNG2, KCNG3, KCNG4, KCNH1, KCNH2, KCNH3, KCNH4, KCNH5, KCNH6, KCNH7, KCNH8, KCNJ1, KCNJ10, KCNJ11, KCNJ12, KCNJ13, KCNJ14, KCNJ15, KCNJ16, KCNJ2, KCNJ3, KCNJ4, KCNJ5, KCNJ6, KCNJ8, KCNJ9, KCNK1, KCNK10, KCNK12, KCNK13, KCNK15, KCNK16, KCNK17, KCNK18, KCNK2, KCNK3, KCNK4, KCNK5, KCNK6, KCNK7, KCNK9, KCNN1, KCNN2, KCNN3, KCNN4, KCNQ1, KCNQ2, KCNQ3, KCNQ4, KCNQ5, KCNS1, KCNS2, KCNS3, KCNT1, KCNT2, KCNU1, KCNV1, KCNV2, SCN10A, SCN11A, SCN1A, SCN1B, SCN2A, SCN2B, SCN3A, SCN3B, SCN4A, SCN4B, SCN5A, SCN7A, SCN8A, SCN9A, SCNN1A, SCNN1B, SCNN1D, SCNN1G, SLC12A1, SLC12A2, SLC12A3, SLC12A4, SLC12A5, SLC12A6, SLC12A7, SLC12A8, SLC12A9, SLC4A1, SLC4A10, SLC4A2, SLC4A3, SLC4A4, SLC4A5, SLC4A7, SLC4A8, SLC4A9, SLC9A1, SLC9A2, SLC9A3, SLC9A4, SLC9A5, SLC9A6, SLC9A7, SLC9A8, SLC9A9

Column: 12864_2015_2159_MOESM3_ESM.xls-AAB5-Literature_tight_junction_proteins
Genes (16): CLDN1, CLDN11, CLDN19, CLDN2, CLDN3, CLDN4, CLDN5, CRB3, GJA1, OCLN, PARD3, PARD3B, PARD6B, TJP1, TJP2, TJP3

Column: 12864_2015_2159_MOESM3_ESM.xls-AAB6-Literature_list_oxidative_stress_gernes
Genes (48): ADIPOQ, ADM, APOE, ATM, CBS, FBXL5, FTH1, GCLM, GPX1, GPX7, GSTZ1, HMOX1, INS, JUN, LDLR, MSRA, MSTN, MT1E, MT1H, NDUFS4, NFE2L1, NFE2L2, NOX4, NR4A2, NR4A3, PCLAF, PEX11B, PINK1, PLIN5, PON1, PRDX4, RCAN1, RGN, SERPIND1, SGMS1, SHC1, SOD1, SOD2, SQSTM1, STEAP4, TOP1MT, TP53, TP53INP1, TRPM2, USP10, WRN, XDH, XPC

Column: 12864_2015_2159_MOESM3_ESM.xls-AAB7-Literature_list_growth_factors
Genes (38): CCN2, FGF1, FGF10, FGF11, FGF12, FGF13, FGF14, FGF16, FGF17, FGF18, FGF19, FGF2, FGF20, FGF21, FGF22, FGF23, FGF3, FGF4, FGF5, FGF6, FGF7, FGF8, FGF9, FGFR1, FIBP, HBEGF, IGF1, IGF2, IGF2R, LEFTY1, LEFTY2, PABPC4, TGFB1, TGFB2, TGFB3, TGFBR1, TGFBR2, VEGFD

Column: 12864_2015_2159_MOESM3_ESM.xls-AAB9-Abeta_removal_and_transport
Genes (8): ABCB1, APP, GSN, IGF1, IGF2, LRP1, LRP2, PTGDS

Column: 12864_2015_2159_MOESM3_ESM.xls-AAB10-Literature_transporters
Genes (28): BCAT2, FCGRT, SLC15A1, SLC17A5, SLC18A3, SLC1A1, SLC1A2, SLC1A4, SLC22A5, SLC2A1, SLC2A2, SLC31A1, SLC35B1, SLC44A4, SLC5A7, SLC6A12, SLC6A2, SLC6A3, SLC6A4, SLC6A6, SLC6A8, SLC7A11, SLC7A5, SLC7A7, SLC7A9, TAP1, TAP2, TNFAIP2

Column: 12864_2015_2159_MOESM6_ESM.xlsx-Sheet0-Gene_Expression_and_Functional_Annotation_of_Human_Choroid_Plexus_Epithelium_Failure_in_Alzheimer_s_disease
Genes (308): ACVR1C, ADAM8, ADGRV1, AGFG2, AKT3, ALOX5AP, AMD1, ANKRD10, AP1S2, ARC, ARHGEF10, ARSK, ATF3, ATF4, ATP1B3, ATP6V0A4, ATP6V1C1, ATXN7L2, B3GNT5, BACE2, BAG3, BAIAP2, BAMBI, BCL2A1, BEST3, BICD1, BID, BMI1, BORCS8, BTG3, BTN2A1, BTNL9, C17orf67, C9orf153, C9orf40, CACYBP, CAPN15, CCDC110, CCDC127, CCDC85A, CCL27, CCNA2, CCNI, CCNJL, CCT5, CD302, CD59, CDCA5, CDH26, CDK2AP1, CELSR1, CEP78, CERK, CGAS, CGGBP1, CHORDC1, CHRNA10, CHRNA5, CKS2, CLEC5A, CLIC2, CLK1, CLN3, CLN8, CNKSR3, COX19, CYP3A4, CYP3A5, CYP3A7, DCAF10, DCLRE1C, DDX3X, DDX52, DIDO1, DIS3L2, DLC1, DNA2, DNAJA1, DNAJA4, DNAJB1, DNAJB4, DNER, DOC2A, DONSON, DSEL, EFNA1, EGLN1, EIF2AK3, EIF4E, ELMOD2, ENTREP3, ERVMER34-1, ETNPPL, F12, FAM43B, FAM89B, FASTKD4, FKBP11, FNDC4, FPGS, FUT1, FZD9, G0S2, G2E3, GCC2, GEMIN6, GLRX, GLS, GNB1L, GNRHR, GPER1, GPR161, GPR180, GPX8, HECA, HRH4, HS3ST3B1, HSD17B6, HSP90B1, HSPA4L, HSPA6, HSPA8, HSPH1, IER5, IFRD1, IGIP, IKBIP, IL17RA, IL17RB, INF2, INTS8, ITGAV, ITGB8, ITPKA, JADE2, JMJD6, KATNAL2, KCNE4, KCNK12, KDM8, KIAA1549, KLHL25, KLHL6, KPNA4, KPNB1, KRTDAP, L3MBTL1, LARGE1, LCN6, LCORL, LEAP2, LGALS13, LMAN1, LPIN1, LRRK2, LSM11, LSMEM1, LURAP1L, LY6K, LYG1, LYSMD3, MAFG, MANF, MBD3, MERTK, MEX3A, MEX3B, MFAP3, MIA, MKNK2, MLKL, MLLT3, MS4A14, MSR1, MT-ND4, MT-ND5, MVB12B, MYOG, MYRFL, NARF, NFIL3, NKX3-1, NOL4L, NUCB2, NUP58, PABPC4L, PACC1, PDE4DIP, PDE7A, PDXDC1, PGM3, PIGG, PIGQ, PKNOX1, PLEC, PLK5, PLOD2, PLXNA1, PM20D2, PPFIBP1, PPM1D, PPM1K, PPP1R15A, PPP1R16B, PPP1R3F, PPP2R2D, PRP4K, PTGES3, PTGS2, PTPN13, PTTG1, PTTG2, PURG, PYCR1, QKI, RAB24, RAB39A, RABL6, RCC1, RELL2, RFLNB, RHOXF1, RNASE2, RNF152, RNF217, RORA, RPL15, RPL27A, RPL28, RSL1D1, S100A4, SAMTOR, SANBR, SAP30L, SAYSD1, SERPINC1, SFTPA1, SGMS2, SIRT4, SIX4, SLC14A2, SLC23A3, SLC25A25, SLC31A2, SLC36A4, SLC5A3, SLCO4A1, SLFN13, SMARCA5, SNAI1, SORT1, SOWAHC, SPART, SPON1, SPP1, SRARP, ST6GAL1, STC2, STEAP1, SYS1, TAC1, TAF5, TAL1, TASOR2, TBC1D16, TBC1D8B, TCF15, TCIM, TECPR2, TENT4B, THAP2, TMEM213, TMEM81, TMOD2, TOR1AIP1, TRAF6, TRPM3, TSC22D2, TSEN54, TSGA10, TSLP, TSPAN12, TTC13, TUT1, UGT1A6, UTP23, VDR, VGLL3, VSIG10, WASF1, WNT11, XBP1, YIPF5, ZBED4, ZBTB1, ZBTB11, ZC3H12C, ZFAND2A, ZMIZ2, ZNF106, ZNF157, ZNF202, ZNF276, ZNF33A, ZNF546, ZNF547, ZNF738, ZSCAN4

Column: 12864_2015_Article_2159.nxml--Symbol
Caption: quality control. Overall, and similar to the results in our previous neuro-epithelial microarray studies [**2**]  Validation of microarray analysis by RT-PCR (three independent repeats) of 17 selected genesGeneAGXT2L1SPP1ITGAVZBTB1IFRD1 bBAMBIIER5ARMETLPIN1DNAJA4ATF4DLC1ANXA5EPHX2KCNJ13CIRBPCLDN5LYPLAL1PRDM16
Genes (16): BRCA2, C6orf58, CABCOCO1, CELSR1, DNAJB1, ETNPPL, FABP4, HSPA6, LRRC74B, LSMEM1, PRND, RBM3, RCC1, RPS4Y1, SERPINC1, ZBTB1
